Paper: PMC7464784
Gene lists read by software from the paper's tables and supplementary files (Rummagene). Names were converted to human gene symbols, whatever the organism studied; row order is not kept.

Column: cancers-12-02252.nxml--Target
Genes (5): A4GALT, GAPDH, LDHA, PFKFB3, SLC2A1
